Paper: PMC9775865
Source: Rummagene, which extracts columns of genes from supplementary tables. Genes are given as human symbols even where the study used another organism, and not in the table's order.

Column: DataSheet_1.docx-2-genes
Caption: genes from the previous study (15). Full details of these genes were shown in **Table S1**  Click here for additional data file
Genes (6): NRIP1, BZW2, GNLY, ARHGAP29, SIX1, BATF
